Paper: PMC8461955
Gene lists read by software from the paper's tables and supplementary files (Rummagene). Names were converted to human gene symbols, whatever the organism studied; row order is not kept.

Column: 12943_2021_Article_1415.nxml--Factors
Caption: the classification and functions of m6A writers, erasers, and readers is presented in Table **1**  Writers, erasers and readers of RNA m6A modificationMETTL3METTL14METTL16METTL5TRMT112ZCCHC4HAKAIWTAPVIRMARBM15/15BZC3H13FTOALKBH5YTHDF1YTHDF2YTHDF3YTHDC1YTHDC2HNRNPC/GHNRNPA2B1IGF2BP1/2/3EIF3PRRC2ASND1
Genes (21): ALKBH5 CBLL1 EIF3A FTO HNRNPA2B1 METTL14 METTL16 METTL3 METTL5 PRRC2A SND1 TRMT112 VIRMA WTAP YTHDC1 YTHDC2 YTHDF1 YTHDF2 YTHDF3 ZC3H13 ZCCHC4
